Source: Rummagene, which extracts columns of genes from supplementary tables. Genes are given as human symbols even where the study used another organism, and not in the table's order.

Genes (14): PSMD1, RPS26, RPS17, RPS5, RPS13, RPS16, RPS25, RPS24, RPS15, RPS18, RPS20, RPS23, RPS19, RPS21
Column: games_v10i1e34592_app2.docx-3-
Caption: (eg, serious games and exergames), and target study design (eg, RCT and clinical trial). **Multimedia Appendix 2**

Paper: PMC8949701
